Paper: PMC12783723 (part 1 of 3)
Gene lists read by software from the paper's tables and supplementary files (Rummagene). Names were converted to human gene symbols, whatever the organism studied; row order is not kept.

Column: 41598_2025_31651_MOESM1_ESM.xlsx-SM_4_Table_1-Unnamed_4
Genes (158): TLE6, DIPK2B, SF3B6, ZSCAN18, PCDHB1, DOCK5, KCNK13, ADARB2, ACMSD, ILKAP, RHOBTB2, CMAS, CABP2, THAP12, ERN1, MESP2, TMEM51, ERLIN2, RTBDN, CHIC2, LDHD, ERGIC1, GFI1, SH2B1, HNRNPU, GRIK2, STARD13, C19orf25, BRCA2, C9orf152, MBOAT1, PRR5L, GATA4, NR4A2, DRG2, ZC3H4, PIP5K1C, COPS7A, PACS2, CCDC63, VNN1, OPCML, SS18L2, MISO1, ERICH5, NBL1, ISM1, SCHIP1, RAPGEF2, HPGDS, GMFB, AGFG2, IL10RA, SNRPN, SLC27A6, COL11A1, TIAM2, TSNARE1, CDKL3, PTPRN2, SIL1, GALNT10, MRGPRD, RIT1, B4GALNT4, ARHGEF17, CALM2, ZNF324B, HDAC4, RAP1GAP2, ZNF251, DNAJB6, PASK, MANEAL, TMEM89, HECW1, NOTCH4, TEAD1, DOCK3, TLL2, SIGLEC7, KCNAB2, STUM, PRR35, JOSD1, EZR, CARD11, RUNX1, LTBP4, POU6F2, IGFBP3, IL2RB, ENGASE, FANCI, COL6A1, NENF, CHCHD3, TNNI2, NKX2-1, RAB8B, FPR1, GCNT3, KRT36, KLHDC4, NOP58, PDLIM3, TTC32, NSG1, CCDC102A, GBX2, PROSER2, RBM3, ZNF225, TULP4, FARP1, DUOX1, ZMAT2, PTDSS1, PFKFB3, RBFOX1, PLAC1, SYNE3, KSR2, CACNA1D, HES5, PNLIPRP1, ZNF446, SRL, CSF2RB, PMPCB, NRAP, APC2, SBK1, CRISP3, APOL3, HCRT, ATF6B, PRR18, FLNB, UQCC3, DIP2C, PPP1R3E, BUB3, DMC1, LRP2BP, TRPC4, ZMIZ1, SERTAD3, SMAD3, PILRA, RAB1B, PHACTR1, WRAP73, TPSG1, RAB7A, GRIK4, MAP4K3, CSMD2

Column: 41598_2025_31651_MOESM1_ESM.xlsx-SM_4_Table_2-Unnamed_5
Genes (22): HIF1AN, FANCI, SCT, ACRBP, COL11A1, WDR19, RAP1GAP2, TRPC4, SFSWAP, COMMD8, PTPN7, EPAS1, RTBDN, POU2AF1, JOSD1, PEX10, CARD11, CORO1B, ISL2, LMO2, KITLG, NAV2

Column: 41598_2025_31651_MOESM1_ESM.xlsx-SM_5_Table_1-Unnamed_1
Genes (778): HEYL, STON1-GTF2A1L, FLI1, XRRA1, FGFR3, MZF1, FOXP1, ASIP, PLOD3, MRGPRD, NWD1, ITCH, TET2, MYCN, FICD, PCDHB1, PTGES, SLC1A5, AFAP1, SYT17, C5orf22, TOX, SPAG8, MTLN, RELN, GTPBP10, MAN2B2, PGM3, ADD3, CBFA2T3, MYT1, C8B, CUX1, NOTCH4, NCLN, THBS1, GTF2E1, MGAT1, GABRG3, CPSF4L, ZNF703, WDR37, SKOR1, TIMM29, FBXL13, ZNF667, DISC1, CACNA1H, MAEA, NDUFA12, PUS7, ANO1, SLC15A4, ZFP41, MSMO1, DNAJC1, ISM1, MROH6, SH3RF2, ABCC5, DGLUCY, MRAS, CCL26, DDX52, ZMYND11, H4C6, CHTOP, REPS2, PDSS2, ACTG1, SSB, DLL4, ABLIM2, CTNNA2, HHIPL2, SHANK3, STX5, OXTR, CDC20, DOCK1, SMPX, ABT1, PLPP7, FAHD1, COMMD1, SMARCA1, KANSL3, SPPL3, GAREM1, SOCS2, ITPK1, POP7, THEMIS2, RHBDL3, INTS1, PAX6, DGKD, OR5P3, ZSCAN30, ADD2, EVI2A, PIM1, GASK1A, ELOVL6, EFCC1, RHOBTB1, ARMCX5, MLXIPL, SAMD4A, THPO, STX1B, TRIM40, ATP2A3, EEF1AKMT2, ACAD11, PSTPIP1, LPAR6, NTNG2, TBL3, MIDEAS, PANX2, IFT43, FBXO17, HIPK4, MACIR, MRE11, GRK5, HMGXB4, CACNA1B, ATF2, FAT4, HEY2, NKTR, ZNHIT1, PELI2, UNC5A, PRAM1, SPAG11A, CDYL, COL20A1, ATXN7L3, SCN10A, SNX3, ZSWIM2, CYP11B1, PDE9A, C16orf46, DYNLT3, KLLN, VPS52, HYCC2, PTH1R, PTEN, MCF2L, IMP4, IRF9, CCND1, AGAP1, BMP8B, ZNF668, ASXL1, DNTTIP2, OTX2, TMEM176B, TTC21A, SLC6A11, PLA2G15, DROSHA, JAKMIP3, CCPG1, SPESP1, TNXB, PAWR, NUMA1, NR3C1, ZNF251, NENF, YPEL3, EVA1A, POU2AF2, CYP4F3, CENPE, LIPT2, EBP, BCL6, PTGES2, CDK12, NDUFS2, MUC5B, NXT1, NHLRC3, PRDM15, TRIM26, JPH3, AMPD3, PRKCZ, TIMP3, H6PD, FAM20B, CREB5, PTK2B, TRIOBP, PHACTR1, ZFC3H1, CD59, SLC39A1, PFKM, CEP57, RABL6, INSIG1, SLC38A12, IL36G, DDX6, IFIH1, TENM2, TRPM1, TWIST1, CDC42BPA, MIMS2, ERICH5, RWDD2A, PEAK3, CLSPN, CAMSAP1, PDZRN3, ARHGEF10, LRRK1, EFCAB14, ARHGEF4, ULK2, MYLK2, STEAP4, ACOT7, EIF4EBP1, PVALB, ZBTB4, WDTC1, EBF3, RABL3, BEND6, DNASE2, PDE8A, TSPAN4, FGF20, PRDM16, STK17B, TMEM115, DCBLD1, MRPL36, FARSA, COL6A3, IFFO1, NEU1, NRSN1, CCDC93, HEATR1, HACL1, SENP1, LLGL2, YIPF2, EBF2, KY, AS3MT, ADGRA1, CUTC, DAGLA, SNX25, HAGH, PITPNM3, ACTB, ARHGEF10L, CCDC85A, ECI2, MED27, KLHL22, GIGYF1, KCNH6, CFAP44, RCC1L, UMOD, PDCD6IP, SPR, B3GNT2, TAF13, CCSER1, NR1D2, GABPB1, CHN2, ADGRG6, SERPINE1, SMARCA5, TMEM121, SYT5, FEV, SYT9, FRMD4A, RASSF8, TMTC4, ZBED4, PLAGL2, LCK, MAD1L1, TCF23, EIF3M, RB1, RUSC1, SLIT2, KIF3B, PASK, POFUT1, ADAMTS8, ODF2L, SCN4A, RAB1B, GPR35, RHBDL1, ACTR10, MDFIC, AFG2B, RASSF1, WIPI1, CYB561A3, INO80, STYX, MBOAT1, VWA7, SNAPC2, STUM, GLIS2, IQCE, VMA22, NR4A2, RELCH, TRIO, CCDC88C, ADAM17, PPIL2, SUFU, JUN, REEP4, PKD1L2, RPL21, SOCS4, ZHX2, NRP1, ZNF704, EVL, DRD4, LHFPL6, PRDM11, UNC50, UBE2M, KLHL29, GNAT2, ECE1, TLE3, STK4, SCML2, LBX2, ZIC3, CPLX2, LCA5, WDHD1, TNRC18, COL11A1, PABPN1, PRICKLE1, TXN2, YWHAZ, PSIP1, PRB3, CATSPERE, RASA3, PROSER1, FMNL2, SMAD1, CTSK, HDLBP, TMEM176A, FNDC3B, ZBTB17, RECQL5, SPCS2, CTNND2, FOXI1, SLC30A1, MAP7D2, GABRA5, EPHB3, NEURL1, SYNPO2, NOX5, GORASP2, CCBE1, MICU2, RIOK1, INPP5A, LHX3, AQP2, AKR7A2, IFT22, BNIP1, IPCEF1, PI16, PLXDC2, SWAP70, DIP2C, ATL1, MYO16, PNPLA4, SYS1, TPSG1, FAM107B, KRT83, CHIC2, WFDC10A, EEF1G, HIGD2A, CHMP1A, GPR179, KCNQ1, OR4X1, FAM76B, SAP30BP, C1QL2, LY6K, USP29, CXXC1, ASB13, HECW1, AP1G2, NF1, PTPRN2, RGS16, INS-IGF2, SLC9A3, WNT11, SCN4B, COPS8, ILKAP, NECAP2, FAM20A, ZNF91, VOPP1, TRIM58, BSX, DNAH2, DPYSL3, PTPRM, QKI, TMEM138, ASL, S100A13, EPB42, RBP4, CPEB3, PHAX, PPP2R2B, FGD4, RPL37A, TXNRD1, KHDC4, C1orf159, SCLY, CDC16, RAB11B, USF3, EIPR1, MYBL2, CCDC88A, ABTB2, SNRNP70, STX6, CPLX1, S100A6, PIGN, HTT, POU2F3, ZNF646, MRPL42, PHRF1, SEC11C, LRTOMT, DHRS7C, BTD, NOP16, SLC17A9, LARP6, CBS, SLFNL1, ANKRD13D, TNFRSF18, ATP5MG, NOD1, VEPH1, ZNF285, MIX23, POLD1, CREB3L4, SLC25A43, ARMC10, VENTX, L3MBTL1, RBM23, PIGR, CEACAM20, TSPEAR, CCDC150, ITGB2, CRB3, RPL13A, B4GALNT4, SYT6, HHEX, SNTG2, VSX2, CACNA1I, DTX4, ALOX12B, FARP1, EMC6, CAMSAP2, DNAAF2, THAP2, NDUFV2, ITPRIP, GRIK2, PTPN13, GCSH, ANKRD49, BTBD6, MTA1, PTPRD, CDKL3, RAB30, GDAP1L1, LHX6, GBX2, OGDH, NR5A2, EVX1, COPS7A, PSMA1, CFAP161, NXF1, RBM45, PLCL2, ABCD3, TRA2B, FOXN3, SATB2, MORC4, LAMA5, CLYBL, SACK1F, MYOD1, ZNF391, SLC6A3, MIS12, CDK5RAP3, ZEB1, PTPN5, TAX1BP3, TM7SF2, KCTD10, RCSD1, CTDP1, FAM162A, COA5, HTRA3, MDN1, RIPK4, PARP3, ATP5PO, AK5, EGLN2, RUNX3, HOXC4, CABYR, CPT1A, CHDH, CUTA, PPM1F, CHAMP1, ERGIC1, SYNJ1, WWC2, NDUFS6, KCNMA1, SLC41A3, MEST, CFAP77, BCAR3, GORASP1, ADAMTSL3, SYN3, RRP9, SEMA5A, CHORDC1, IMPA2, FAM90A1, TNP2, COG8, SPSB4, TTC7B, USP42, TMEM107, SCAI, CALHM3, STK10, PLOD2, DOT1L, SAMD14, DPYSL2, BRF1, FRMD6, MIB1, GNB1, RBPJ, MATR3, GCH1, RIN1, CEP63, UBA52, TMIE, XPO1, SLC66A1, ATP11A, ZNF862, CLN8, CTSE, ATP2C1, DYSF, DCAF4L2, SPECC1, PDGFRL, STOX2, VIPR2, CAMLG, TMEM223, BEX5, OSR1, PIP5K1C, BICDL2, FNTA, PANX1, RFX4, PODXL, COG3, NEDD9, KCNK15, ZRANB1, POLR2A, HES1, GPR161, CEP68, PPFIA2, WDCP, CRACD, DIRAS3, ZFPM1, SRPK2, SOWAHC, MFNG, CYP3A5, CYP11A1, FUT1, PCDH10, LTBP4, LRP2BP, NUBP2, ALKAL1, ZC3H15, RXRB, PIM3, ALPK1, WFDC9, DYNC1LI1, HOXB8, NEDD4, OCIAD1, TSKU, HGF, ADD1, DCDC2, B3GNT9, DRC11, ZNF160, AKAP11, METTL13, PPP2R5C, SMOX, ZNF518A, AGO2, SNTB1, TCP11L2, ST6GAL1, SEPTIN10, SETD2, QRICH1, SMAD9, PIK3R5, PELI3, RBFA, KIF13B, MATN1, MGAT5, TPD52L2, AGFG2, TRIM31, ACAD9, CCN1, TBCD, RNF24, KCNC1, CCDC63, ANAPC13, GADD45A, RAB8B, ABLIM3, IGF2, ZKSCAN5, ABHD2, BUD31, ACTR1A, MED16, DAAM1, WSCD1, IL12A, SLC35F3, VIPR1, RSPH1, UBE3C, GJD2, C1orf74, RTL4, HMGB3, ELOA, PRSS41, LITAF, ANP32E, TRPC5, BLCAP, NCOR2, CMAS, GUCY1A2, MOB1A, NOP58, ATP6V1F, PIRT, COBL, ZNF324B, GNAS, RASA2, SLC60A1, SYNGR1, OGFOD3, PHOSPHO1, MBD1, BAZ2B, NALCN, SEC11A, ACVR2B, ANKRD23, ITFG2, PSRC1, MRPL27, SLC20A1, TNFAIP3, NRTN, OGT, RASL11A, DEXI, PDF, SBF2, TGFB3, SMOC1, TIMM10

Column: 41598_2025_31651_MOESM1_ESM.xlsx-SM_5_Table_1-Unnamed_2
Genes (743): SESN3, CDCA2, RGP1, CACNA1D, FOSB, RBM14, GJC2, TFR2, RPL3, CFAP74, FAM177B, SYT11, SMPD3, IRGM, YIF1A, NDRG4, TLE6, MCHR1, ERCC6, MSI2, P3H2, CCHCR1, LRPAP1, MYO1B, ETV1, POLR2K, CNN3, BAG6, BTBD17, TBCEL, ZNF761, PTDSS2, BMPR1B, CUL9, COX10, BCOR, FOXK1, UBQLN1, NSUN5, CDH12, DPP6, POGK, UQCRQ, IRAG1, ECRG4, ZNF236, ALPL, MZF1, CPA4, NEXMIF, PQBP1, FYCO1, ST6GALNAC2, ARHGAP23, CPEB4, KRTAP12-1, C22orf23, SRCIN1, RPL26L1, CNTN6, HOXD3, MEOX1, PDIK1L, VDR, CDH23, NLRP1, EPPIN, HLA-DOA, KIRREL3, MARK3, TOLLIP, ATP10A, LMAN1L, RASGRP3, BLOC1S6, PSD4, HERPUD2, ZNF417, ACTR3, KLHL35, PADI1, ASAP1, RUBCN, RETN, TIPRL, ABCG5, PRDM15, PSMB4, CRACDL, HHEX, CRYGB, HES2, GRID1, GPATCH11, KCNH3, KLF9, URAD, ABLIM2, EIF4E2, CYB5D1, FSIP1, TENT5C, P4HTM, CPNE8, ADAM8, ZNF595, TBX15, EIF4E3, GET3, UTP11, DIP2C, EPHA6, JDP2, INO80E, SCFD1, TBC1D8, SRM, DNAH9, PNMA1, NEDD8, ERCC2, RGS11, SEPTIN6, EGLN3, SPTBN2, LIN52, H4C4, NPDC1, GLB1, CATSPER4, DMAC2, MRPL33, KCNT1, MRNIP, SPRED2, CIT, BDNF, JMJD8, CYP26C1, PON1, ABHD8, CACNA1F, ZNF22, IRX2, PRKCE, ARF6, TIPARP, FCRLB, GUK1, GJC1, SLC47A2, ELP5, PDE6H, CLPB, NR3C1, PITPNC1, RAP1GAP, GDF6, SYNJ2, RPL19, PDE1C, SHANK2, RTN4, ARHGEF12, CRACD, RNFT2, TBC1D22A, ZNF462, MGAT5B, MIEF1, EMILIN3, EPHX3, GALNT9, SLC40A1, TMED1, KCNJ12, POLR2F, EIPR1, ASIC2, VAC14, CILP2, PRRC2A, MPDU1, EPHB6, COL11A2, EPHA2, RABEPK, SMARCC1, DPYSL5, PYCR1, LRRC66, COPRS, CBX3, ROR2, TRAP1, TOR3A, FSD2, CDK5RAP2, ZSCAN1, ERC2, PCID2, CATSPERZ, FREM2, NRG3, SNRK, MYO7B, ASCL1, SLIT1, COMP, CTU1, KCNK4, TET1, PCSK6, ELP3, ZMIZ1, RERE, UVSSA, TRAPPC1, TENM2, FEZ1, DNAH2, RNF113B, FGF23, NCOR2, ATAD3B, THADA, CUL2, PCNT, CAMKMT, TMEM81, SAFB2, NTNG1, IHH, IFFO1, PPFIA4, APOBEC3A, HSPA4, NEIL1, REX1BD, EBPL, PIP4P1, ARID5B, MESD, DUSP1, BCDIN3D, SMARCD3, TPRA1, TNFRSF1A, PRKCD, CHCHD2, CAGE1, PAGR1, CSNK1E, KDM4B, EXOC6B, ZNF347, SF3B2, CCDC57, ABR, SIM1, IFIH1, SENP5, CFAP251, TIMM17B, MAGI1, DESI1, HIRIP3, ZBTB12, DLGAP2, NTAQ1, PTPMT1, TSPEAR, DMRTC2, CLEC4M, HIVEP1, GFRA1, PRAG1, ZFHX3, ACSBG2, TESC, CCDC102A, USH1G, UNKL, COL17A1, TRIM31, CAPN15, HES3, GUCY1B1, HCFC2, MTUS2, ABTB2, HSPBAP1, AXIN1, CUL4A, CFAP96, UBE2F, AHNAK, CHIA, NDUFA12, WDR6, NFX1, ACD, SH3BP2, PAOX, B4GALNT4, DHX16, PRDM16, AFF3, OR8U8, SPEG, PLA2G15, SNX29, DTD1, SLC9C1, FRAT2, GREM2, CPSF3, SLC27A3, UQCC3, PRR15, NEURL1B, PIK3CD, ZNF202, MTHFSD, KCNQ1, TMED9, ALX3, MCF2L, MEGF6, SLC6A17, MESP2, TNRC6C, CDC5L, BTRC, HECW1, NCKAP5, CFAP43, PAK1, RD3, PYM1, SUFU, SOX21, TTN, CLDN5, SUMF2, TRIM9, DPAGT1, ZNF787, YPEL1, TERT, ZNF721, FAM184A, ERP29, AQP11, WRAP73, COTL1, ELMO3, COL4A2, ITPKB, SCD, KIFC1, LYPD4, PACRG, RBM7, SEC14L1, ADARB2, CCDC88C, TPBG, RNF139, SMIM12, SORCS2, LRRN2, GPR27, TMPPE, ROBO3, SLCO4C1, TASOR, SNTG2, ADAMTSL4, PEX7, PPP1R13B, STX18, BCL2L10, SRRM5, PHGR1, XRCC6, INTS1, SEC31A, COL6A3, CASP8AP2, ITIH5, PARD6A, BEGAIN, OSBPL5, HMGCS2, H2AC16, MARCHF3, RBM24, PLCE1, CCL5, TES, SUPV3L1, LINGO3, NBEA, LHX6, NDC1, FARP1, CACNB1, JAG1, CFAP53, PRELP, NYAP2, GMPR2, IPO9, AKR7A2, ZNF428, RPL35, SDHAF1, C11orf58, PCDHB6, NEUROD1, RAB40C, FIGLA, STX16, DUSP16, HNRNPU, PIM1, CCNQ, LST1, MCRIP1, PHACTR3, TRIP10, PKD2, HTATIP2, SEC23IP, PPP6R1, PANX3, AGAP1, FGF4, MYO3A, HLTF, FANCA, ANTXR1, BCL11B, SDF4, FJX1, C1QTNF4, ROBO1, TPM1, TAF11, CNTROB, C11orf71, VIPR2, WDR27, CABP5, ZNF14, HESX1, DYNC1H1, KLHL18, FKBP11, KCNK3, SDR16C5, DAGLA, NSRP1, ANKH, AXIN2, TRIM41, TIMM10, ITGAM, PLEKHH1, RIMS3, BRD9, FLG, CACNA1E, SBSPON, GALR2, HCFC1, DMKN, LRRC73, STAM, PI4K2A, IRF2BP2, CHRNB1, ESCO1, ZNF534, ZFYVE28, ADCY9, KCTD12, TCF25, DNAH17, LEMD3, UCK2, NEU1, PLB1, CLDND2, ANK1, PXDN, ERGIC1, H2BC5, BCL2L11, RP9, ARK2N, CCDC85C, CPT1B, SP6, FLOT1, ARHGAP1, DSCAML1, NXN, DST, FAIM2, CHCHD10, SEC14L2, THOC1, MPPED1, SYCE2, NIT2, CYFIP2, PCGF3, TFCP2, ZNF300, MTNR1A, MVD, IFT140, RFC4, NELFA, HEATR5B, UNCX, AKT1, RBKS, POU4F1, ANKRD11, CD4, CASZ1, SLC3A2, BABAM2, MYL12A, STBD1, BOK, DNMT3A, DNAJB6, IL32, PPP1R27, ARHGAP44, XRN1, NLRP4, SLC66A1, RASA3, SEC22C, HNRNPA2B1, PRM2, USP2, KRTCAP3, OR8B12, SEZ6L2, MTCL3, SEC62, MCMDC2, GRB10, HS3ST4, CALML4, CACNG6, SLC38A10, GSTA4, CRY2, MIDEAS, BEND6, SDK1, PIP5K1C, FLNB, KCNU1, CHST11, SLC49A4, NEURL3, TCHP, TRERF1, TINF2, WASHC4, TMEM116, LIN7B, ZNF718, KCTD9, PDZK1IP1, TSPO, GCM2, NHSL3, KSR2, DAAM1, UBAP1, DNAH12, CPA6, ZNF557, SYNE3, FHL5, JAGN1, TIGD1, GPR137B, DARS2, GSE1, PDE2A, MMP16, AFAP1L2, CPA3, BEX4, OR51B6, SLC9A3, ZNF551, MAX, TAL1, PTPRN2, CTBP2, AP5Z1, CELF5, SGO2, ADAMTS2, ECSIT, SMARCAL1, ITIH6, SAFB, CD164L2, ENAM, CLVS2, SND1, PRR5L, ELFN1, GNAS, TBX21, CCDC39, EFNA3, TP73, KRT77, NKX1-2, SBNO2, SMOC2, WDR20, SLC43A2, NHERF1, TKTL2, NAA38, CHLSN, FRAS1, COPS8, ZNF454, ALDH6A1, ACER3, ASCL2, LACC1, NUP85, RHOBTB2, C16orf82, ARHGAP18, TBCD, PSMD12, GBA2, EFHD1, DEDD, RAB3B, ITGB1BP1, BSX, POLR3B, NUDT14, MYO1G, SOHLH1, CCDC144A, CLEC4A, MECR, MTO1, FLOT2, ZNF547, MADD, BPTF, GDF9, ABL2, POMC, OR5M11, VHLL, ZNF827, LRRC58, NTF3, HSF2, PGBD3, VGLL2, THBS1, COL12A1, F7, SYT9, SLC6A18, MTSS1, STK39, ARHGEF10L, S100A16, COX5A, ENGASE, SAMD12, ARMCX6, FAM81B, ST6GALNAC3, PIGG, RIPOR2, FIP1L1, CMPK2, UBN2, TNXB, KIF3C, IMPACT, BAHCC1, ABCA3, HAUS7, PRKAG2, CTDNEP1, TTLL10, HDAC10, ZNF672, NTMT1, PTOV1, ASF1B, MAP3K5, TNPO1, CCDC122, FAM193B, SULF2, PRRT1, LRRC4, LYST, MAD1L1, DNM2, CA14, TMEM91, MAP3K9, TCF7, COL4A1, SHISA7, TNS2, RIC3, ST6GAL2, JAML, RPL30, SLC12A8, FTH1, NCAM2, ZBTB5, ANKRD40CL, MKNK2

Column: 41598_2025_31651_MOESM1_ESM.xlsx-SM_5_Table_1-Unnamed_3
Genes (772): CPNE1, TPO, MAPKAP1, SLC2A5, FAM50B, TMPRSS9, GPER1, MRAP2, CFAP52, CAPN2, GRM4, RRM1, HOPX, PCDHGA7, UTP14A, PRR16, CACNA1G, CNTLN, STRIP1, GRAMD4, PMEL, ACADM, GRIN2B, PLAGL1, PYGM, LRRC41, LRRC58, CAPN3, INTS3, RPS27L, HERC2, M1AP, NME1-NME2, LRRC52, HEY2, SLC44A4, AJAP1, FKBP7, NSG1, QSER1, RGS10, ADCY2, XRCC3, RPL27A, PCDHA6, TBL1X, GPR45, IGFBP5, IFT140, ZWINT, BEND4, CCKBR, FMNL3, GPHN, SGK3, NABP1, SDF2L1, CACFD1, RNF115, OAZ3, SIX5, UBA7, PCDHGA2, D2HGDH, FCRL6, CPEB3, KCNJ11, FARS2, IRGQ, MARVELD3, FGF5, STYK1, EFNA5, CDR2, DNAJC7, TLE6, LGALS4, MAEL, LRCH2, DEDD, SLC5A6, RPH3AL, COL11A2, PITPNM3, VPS52, COL2A1, MRPL9, NOP53, PCDHGA10, VSX1, BTBD3, FBXO10, SRL, SLC27A1, ACVR1C, GAS2, PEX14, CBS, FBXL15, PANX2, RNF146, CYB561, PCDHA11, PCDHGB5, PFDN5, FARSB, FAM222B, GPR119, ZNF23, TIAM2, SMAGP, PLEKHM3, NT5DC2, ANO1, PGA3, HOXB5, SH2D4B, USH2A, RFLNA, CHLSN, P2RY6, TLR6, HFE, B4GALNT4, ADCY9, NME2, SLC43A2, AGO2, ENTPD6, PCDHA5, TSPO2, NPC1, GABRR2, PLPBP, ZNF44, CALD1, ABRA, AIRE, PRR12, CDHR1, CCDC178, RIPK4, NLGN1, TBC1D2B, RBM23, ETNK2, NR3C2, PXK, COPRS, SDC2, KCTD20, TMEM127, PRR35, CCDC144A, RBM47, RBM12, HPGD, FZD10, C1QA, VILL, LDHA, DYNC1I1, ZFAT, TRARG1, H3C3, PCDHGB4, C2CD4C, CDH17, COL5A1, LAMA5, AQP11, TNRC18, CCDC185, HELZ, PCDHGA8, TTYH2, USH1G, PRXL2A, CBFB, AP2A2, NPRL3, IDUA, ZNF655, PROZ, PCDHA9, HAUS4, DTNB, DDX31, NKIRAS2, SLC25A22, CT47B1, DYNC1H1, PAPSS1, UGT1A10, NR2F6, TVP23A, PAX6, MYADML2, MINK1, CAMTA1, KCNJ5, GPR4, PCDHGB2, LRRC47, FCRL2, OLFML3, OLIG3, FAM110A, CHMP4A, NPC1L1, MTFR1, PXYLP1, PPP1R3G, MSANTD3, IQCN, IKZF1, DMRTB1, MYBBP1A, TBC1D14, PCDHA4, CDC42EP4, DHX30, MRPS12, IL31RA, PRPH, FADS6, RABGGTB, RBPJL, ADAMTS9, TET1, CYB5R5, EMILIN1, CHCHD3, FANCL, MRPS11, EIF6, H3C2, PCDHGA4, SLC1A1, PSTPIP1, INPPL1, KLHL26, UGT1A6, E2F5, SYT6, GNG4, OSBPL2, EP300, WRNIP1, PKP2, SINHCAF, FEZF2, SLIT3, CRTC1, SRGAP3, SPATC1, HLA-DQB2, CD276, C20orf204, SOCS1, H1-3, PSD, GALNT9, ABCB7, DNAH17, PDLIM3, CETP, SH3D19, ATP6V1F, WHRN, ACP3, ADAMTS13, SVIL, RNF187, SDK1, RALBP1, ERI3, FBXL14, GAL3ST4, CNTROB, CWF19L2, CFAP61, SCD5, NUDT5, GATD3, UPB1, PRRT2, CRACD, CYP11A1, CACNA1H, INTS15, PTPRN2, POU4F3, PPM1G, KLF3, ROR1, MTRR, ZNF577, MAST4, TENM4, FAM131B, MKX, SOAT1, C11orf91, MAGI2, SEC14L5, SACK1G, B3GAT1, BDNF, PGM2, BIRC5, GTF2A1, ELAVL3, SSU72, SPG7, RAB43, PCDHA3, PCDHGA5, ASCL4, IFNGR1, RPS10, ZSCAN29, SMARCA4, SDF4, CEP112, GRM5, DPP4, CACTIN, TAMM41, PCDHGA1, TCEA1, QSOX2, TTC38, INSL6, ZNF514, SIGIRR, PIP4K2A, GABRG3, APCS, NGF, AGPAT4, SLC9D1, RNF170, LOXL1, HSPD1, PPP1R12B, RUNX1, FAM217B, GNAL, TP53I11, NAPEPLD, RPGRIP1L, PRRC2A, RPTOR, FSTL4, OTOP2, SLMAP, PCDHGB1, PCDHGC5, DMPK, BUB1B, PTBP2, ADPRHL1, MBD1, KCNQ3, GDAP2, RPS18, PCDHA12, ARRB1, ENPP4, SLC12A7, AASDH, QPCTL, NCAPH, PPP1R9B, FARP1, PCDHAC2, PKP3, ARHGAP31, DYNC2I1, PAX3, FLYWCH2, ZFP64, PLRG1, PCDHGA3, RFX3, ATOH1, GAS7, SLC16A4, ACTN4, TBC1D13, EVL, ZNF14, NET1, PRAP1, EFNB1, SIL1, RNF208, STX18, MROH2B, DNAAF3, KDM2A, UGT8, MKNK2, DDX18, CCDC28B, APAF1, FBXL16, BLOC1S6, SMTN, NDUFA9, RHOG, TGFBR2, SIX4, POM121L2, PQBP1, PCDHGC3, CRHBP, PCDHGC4, NAGLU, TAFA5, ANKRD33B, GNAO1, WDR89, TPR, BSG, HRC, MAEA, TM4SF4, VEGFB, RASGRP2, EED, ZNF710, TAS2R38, PFN4, CDH20, CAMK2A, NDUFV1, PCDHGA12, MKKS, PCDHGA11, COL18A1, MYO10, ADAP1, GALNT18, KDM2B, TMEM101, HNF4A, CELF3, CASZ1, CADM3, TAPBP, DUS3L, RNF24, PCDHGA6, NAA16, WRAP73, KATNAL1, UGT1A8, NOTCH4, LEMD3, PALLD, KCTD18, ZNF358, EIF4E, CCR6, SPARCL1, PAPPA, CELSR1, UGT1A7, TNXB, INA, CRNKL1, TLX2, LTN1, CREM, SOS1, ZSCAN9, RGS20, BEST3, PTS, EYA4, PPP1R10, TFAP2E, DHX16, FAM180A, KCNIP1, SIM2, PRRC1, UXS1, FASTKD3, DISC1, MYL6, B3GNT6, UBE2I, HLA-DMB, ADAMTS17, SEC61A1, PCCB, DECR2, ZBTB12, HDAC4, PAX4, THRB, RPL26L1, KPNA6, NSUN3, SNW1, NMNAT2, FTO, ZNF576, PHLDB1, THOC3, PCDHAC1, EIF3E, ADI1, FRYL, PDZD11, KIAA1549L, AKT1, MREG, CAMTA2, TRAPPC12, MYRF, BFSP2, XKR6, KIF4A, RARG, CXorf58, C11orf16, FHAD1, CYFIP2, PAOX, MUC5B, GJA1, ARID1B, FLNA, TRAPPC9, HSPE1, TPM3, HLA-E, MAGOHB, FAM241A, SLC75A1, GOLGA3, TAB3, CALR, STUM, CTBP1, UGT1A9, HDC, DNAJB6, EFR3B, PFKFB3, LLGL2, BCL10, GRAMD2B, DACT3, PCDHA13, ZNF225, FLCN, TMSB15A, GTF3C1, NEURL1B, PIP4P1, GPLD1, THUMPD3, ZNF610, ADAP2, KIFC1, SAFB, SELENOS, PEX12, UQCRH, CGNL1, UHRF1, NAV1, PIP4K2C, GSE1, IL10RA, TMCC1, WDR3, NXNL1, KLK13, LYRM9, ESRRG, SFXN1, H1-0, KNSTRN, TFAP4, TRIM10, TRIM65, PCDHA10, MRPL46, NSD1, CNTNAP2, MARCHF8, BRMS1, FRMPD2, CSF2RB, ZNF713, ADAM12, DCTN4, APBA2, NPFFR1, TTYH3, SLC25A10, SLC25A12, BAIAP3, OCA2, PLEKHH3, TRPA1, TRPC7, KLC2, FMR1, CDC42, H2BC3, ATP10A, DNAJC5B, RGL2, DERL1, GPR18, SULT2B1, ATXN7L1, DIP2C, RPL3, BCO1, GTF3C4, PLA2G4A, CELSR2, LEF1, FGD5, PSMD9, NINJ2, FTSJ3, FMNL1, PCDHGB6, AP1M1, PARS2, NT5C1B, IKBIP, STIM1, SH2D4A, IRF8, SERPINI2, DUSP1, KDELR3, MAST1, OPCML, OR10K2, REEP4, PRR22, UPP1, EHD2, INPP5A, PCDHA1, CDKAL1, ZMPSTE24, BAIAP2, ADGRD1, ZDHHC7, KISS1R, NXPH2, POLR3C, FLAD1, XRCC5, DGKZ, RNF43, EGFL7, C20orf141, TECR, RNF207, FICD, MRPS21, CYP2R1, RAB40A, STAT2, AHRR, PUM3, PTPRE, SFMBT2, PRL, UBAC2, MYH9, CAPZB, ADTRP, TP73, STX8, NPHS1, GNAS, GREB1, ELMO1, PSMC5, DYNLT1, GREM2, SLC26A1, SLC5A10, GADL1, MRPL37, FCN1, PCDHGB7, PCDHGA9, NLRX1, NELFA, TPBG, S100A10, CHRM1, ANKRD11, SLC3A2, ANO7, DNAJB12, TIMM17B, DRG1, TTLL4, KLHDC4, PCDHA7, COL4A2, DCAF5, RNLS, KANK2, STX6, KIAA1671, ASNSD1, BRSK1, EWSR1, UNC5A, PITHD1, MYO3B, PSMD7, PRKAG2, DHFR2, MTNR1B, NARS1, PCDHGB3, TCHH, FGF1, MARCHF5, FYRD1, CERS5, SYP, SORCS2, SLX4IP, RHBDD3, CDCA7L, CNNM2, ARL6IP1, KCNJ6, CDC14A, ARHGAP29, PCDHA2, KIRREL3, SIAH3, IFITM5, SNTG1, PCDHA8, SHISA5, PPEF2, HLA-DQA2, VDAC3, APOO, PCDH1, JAKMIP3, POLD1, BDH1, TUBGCP4, RPL6, GNG7, OR4M1, TMEM11, NXF1, DBX1, DPH2

Column: 41598_2025_31651_MOESM1_ESM.xlsx-SM_5_Table_1-Unnamed_4
Genes (739): DDIT4L, TXNDC5, TUBGCP2, CARMIL1, DOK7, PRMT8, COA1, ABHD12, RIMBP2, PDCD1, HHIPL2, BAG1, DNAAF8, CSF1, CNIH3, RO60, CRACR2B, RRAGD, FLT4, RWDD4, EBF2, SEC23B, CD81, TIAL1, LYAR, DNAAF9, DHX30, ANKRD27, ZBTB16, CCN1, DNAJB6, SCNM1, ALK, ZP1, AXL, GALM, MYORG, AJAP1, SDCCAG8, P4HA2, RORC, SLC39A12, CIMAP2, ACOX3, ALKBH5, TRARG1, SPOPL, C3orf52, SNRNP200, QTGAL, RASSF1, SMAD3, LIX1, RRP8, AMDHD1, MED9, NELL1, APOLD1, ZNF576, CARD11, PRKD2, BARD1, AKT3, SIGLEC7, ZKSCAN4, PCDHB1, OR14C36, TESC, ZAP70, PKLR, IGFN1, AHNAK, UBR4, EIF4EBP2, TAS2R4, WWP1, PFKFB3, EIF4G1, ELP2, AAR2, MRGPRF, LDHD, CCNB3, ARRDC3, ST8SIA5, SPAG8, FGF14, ZKSCAN7, MGMT, MAPK1, KCNN2, KRT73, DNAJC6, PTPRU, DAP, TXNDC2, TMT1B, MANEAL, IFT122, PCNX4, CLRN2, IFT43, CXXC5, UTRN, ALX4, H2AC15, TSNARE1, SMARCA5, NAV2, GRIK2, KLHL13, EIPR1, FPGS, PSMB9, PAFAH2, LHX6, RWDD2A, SP1, PRKCZ, KCNAB2, OGFOD3, NEUROD6, BRD2, HAS3, SLC27A1, CSNK1G2, PPP1R17, CCDC85B, KCNIP4, NOC3L, EIF2AK1, NBPF1, TIMP2, AKR1E2, TOP3A, CDKN3, IRF7, RP1, CDHR5, MAD1L1, CASZ1, RSU1, WRN, BFSP2, CYBRD1, R3HCC1L, TBR1, ARC, ACMSD, APC2, PPP1R10, PARD6A, CHD9, HNRNPLL, PYCR2, PUF60, RPAIN, F2RL3, QSOX1, MAP2K2, FIBP, ZNF32, FAM50B, CRYBG2, CHPF2, RBFOX1, FBXO4, ERN2, LRRC57, RNF121, USP39, ZBTB5, RABL3, TNF, PVALB, NFYC, NQO2, SLC16A8, CDC42BPB, SF3B6, STIM1, RGS14, ZNF613, KIRREL3, PCOLCE, CHFR, TLL2, CHST3, N4BP2L1, ABI3, WDR20, TENT4B, BAIAP2L1, ADAMTS14, RBKS, ACD, CLINT1, DPEP1, NOX1, GMFB, NTNG1, CDH4, FARSA, ANLN, ARHGEF3, TRIM26, F11, SGF29, RRM2, WDR33, GRIN2A, PNLIPRP1, C10orf88, ST8SIA1, WARS1, MAP3K6, ZFP64, RAPGEF2, EMX2, PFDN2, FYRD1, TMEM51, VSX2, SIX1, NDUFV3, MBD4, MIS18A, RAPGEF3, GTF2E1, DENND3, OR2W3, SLC51A, DYM, PIK3R3, UNCX, LUZP2, GLI2, BTBD17, KISS1R, OBSCN, RBFA, PABIR2, MRPS18A, MTPAP, ZBTB20, SIAH2, SIL1, PUDP, ABT1, SBK1, SEC61A2, DNAH17, H1-7, TCF19, EHMT2, CNPY1, TFAP2D, CDCA7L, RGS9BP, LRFN4, MFN2, BAIAP2, ARAF, VARS1, MED16, CAND2, FKBP5, PTPRN2, SEMA3C, ANAPC2, BICD2, MEGF8, PGM3, AP2S1, SMURF1, LIMD2, PID1, ZMAT2, TMEM168, MMUT, ZNF34, TTLL3, TRIM42, MAML3, GRID1, RYK, PURG, FABP6, SH3GLB1, B9D1, MATCAP2, KITLG, C1QL4, TRERF1, DUOX1, FOXP4, STK11, SH2B1, HTT, CORO1B, MIDEAS, UNC13A, NAGLU, DNAH2, TLCD3B, SNTG2, TBCD, PABIR3, FAM171A2, FOXH1, PC, CEP104, LIPC, DRG2, NADK, SMCR8, PROM1, GFOD1, NFYA, SPTBN4, ATP13A1, HTRA4, KCTD19, BLVRB, PFDN1, OBSL1, HOXB7, CAPZA2, DEAF1, CEP170B, MMP1, CACNA2D4, NFATC1, CRHR2, FAM193B, ABCA4, MAP4K4, SLC27A6, SLC39A6, STARD8, IMPDH2, MAGEB2, CLNS1A, CHMP5, AZIN1, ERBB3, DDR1, BCAS3, C7orf25, CNOT10, RPTOR, H4C6, PPP1R2C, FGF9, CABP2, ZNF609, INF2, SH3RF3, ESF1, LPCAT1, CCT6B, ATP11A, OCA2, TNFRSF11B, PRR3, NEURL4, GNPDA2, XXYLT1, GAPDHS, SPAG17, CDK11B, SYNGAP1, BAP1, TAP1, PLPPR4, ZG16, AASS, ADGRA1, CTNNBIP1, LAD1, LTA4H, CIAO1, PRKDC, PKP3, NMUR1, NKAP, DNAH11, SLC6A3, DKK3, PEG10, IFT74, PLSCR4, ISY1, CCNL1, ISOC1, TBXAS1, ADHFE1, CAPN12, EVI5L, PANK1, RND1, DDX60L, FCAMR, NOS1, LRATD2, PLEKHG5, CYP4V2, TM4SF1, CST11, ZNF280D, TAPBP, SNUPN, PTPN14, MTM1, TRPM5, AIMP2, LTO1, HLA-B, KCNT1, LTBP3, LBX2, IBA57, FBXL12, NID2, STUM, CAVIN3, VASH1, CHD3, RAD9A, FEZ1, SOBP, GNGT2, PLXNA1, PROSER2, ASB14, RNPS1, ARSF, STK10, CLGN, IVL, ZIC5, PAGR1, ZHX2, CCDC73, PACS2, SEPTIN11, MBIP, RHOBTB1, ZNF830, WNT4, ISL2, MAF, PFKFB4, IRAK1, ASIC1, DNAJC22, DSTN, ACTR8, TMEM132C, THAP4, PARD6G, CORO2B, LCP1, IGF2, BPIFA3, CACNA1D, TTC32, MAN2B2, ZFP37, ZFHX4, DAAM2, ZNF793, ZSCAN18, HAUS2, FANCA, NFIA, TRIM21, ZNF511, SIX3, COL6A1, LRRC27, ILK, PPFIBP2, GPR4, RIMS1, NABP2, ZNF391, BABAM2, KLF8, SEC16A, ERICH5, SMARCC2, MEGF6, WDR25, ANKS3, TSBP1, ETS1, TGFBR3, ADPGK, CUX2, TENM2, PEX10, ITGA4, ASIC4, HSD17B12, ZNF121, BLCAP, HDAC4, ADAM8, CITED2, LRRFIP1, CLEC17A, SLC2A11, CC2D1A, FYCO1, OR4A15, UCHL5, USP1, PLXDC2, WDR88, VWC2L, ATAD1, BBS9, SPMIP8, MMRN2, HESX1, SELENOK, ETV3, SERPINA4, IQSEC1, UBE2L3, SYNE2, MCF2L, PRTG, SFSWAP, PAQR4, PITPNB, MYT1L, MUC6, ZNF566, ASPH, GLS2, MCM4, ANKRD11, PLEKHG3, RPS24, SF3B3, CCHCR1, SSH1, CDNF, PRKCA, ADGRG1, ZNF669, COX7A2L, SMYD3, COPS2, CLCN5, SCN4A, TGFB3, FOXI2, ETV4, SLC9C1, SMNDC1, ARIH2, TMEM89, ZNF521, H2BC15, CENPQ, PTGER4, DVL1, PRDM16, NUDT5, APOL3, RIPK1, PLEC, SH2D4A, MTSS1, LMNB2, AGAP1, MMP25, VPS37C, NDUFAF5, MLLT3, TGM1, SPRY1, KLK13, RGMA, TBC1D20, MAST3, XIRP1, LOXL2, GNL1, HSPA14, TRAPPC11, ZMIZ1, SHANK2, TNNI1, UTS2B, CHCHD3, HLA-DPB1, PTHLH, MTG1, NIT1, EZR, PRRT4, HIRIP3, CDCA7, PODNL1, RUNX1, GOLM1, ZNF827, TIMM10B, RAB11FIP3, EOGT, TMEM132D, CCDC50, GRHL3, FNBP1L, CYBA, RAVER1, LYSMD1, GALK2, LRTM2, ZBTB49, ARHGEF10, CASP5, OSBPL5, LRFN1, DGCR2, MSC, INO80E, PLCH2, CCL26, PFKP, PASK, UXT, GPR152, GAL3ST3, RAP1GAP2, FCHSD2, CACNA1C, IFT54, CHRNG, TOX2, TP73, RTBDN, DCUN1D5, GREB1, TRIM41, MED13L, CACNA2D2, DDX50, TRAPPC9, SMC3, FLG, ZNF235, NTM, PLEKHM2, TMX4, PHF7, CEP68, UNKL, KDM4B, BPHL, DNAH7, IL18, BMPER, SOD1, GNB1, ARFIP2, OPTN, STRA8, PRELP, SLFNL1, FBN1, SLC6A12, MRPL55, NACA2, ZNF677, NNAT, TMEM80, DUOXA1, PKNOX2, PKD1L2, SACK1A, POLD1, CACNA1B, NCS1, SCHIP1, ADGRG5, RAPGEFL1, PCDHB13, HMGA1, PLPPR2, NLGN1, GORAB, C19orf47, GMEB2, MAGI1, BCL6, AK8, SAMD12, PLD3, AR, PRR18, MRPL24, CEP72, CDKN1C, INS-IGF2, NGFR, RAN, PIK3AP1, FANK1, MRC2, KLHL32, MAP4, SLC43A3, SHANK1, IL34, MYOM3, RHPN1, ARVCF, RAP1GAP, ITPRIP, WDR37, SLIT1, IGSF9B, MYO5C, NUP88, AMZ1, VOPP1, SLC1A4, ZIC2, LMNA, CYTL1, CEP97, BRME1, CCDC102A, FAAH2
